Paper: PMC6290767
Gene lists read by software from the paper's tables and supplementary files (Rummagene). Names were converted to human gene symbols, whatever the organism studied; row order is not kept.

Column: 41698_2018_71_MOESM2_ESM.xlsx-Supp_Table_2-Unnamed_2
Caption: under the ROC curve (AUROC) measures were ≥0.74 across the 26 dysregulated miRNAs. The 9**5**  Supplementary Tables
Genes (1200): CD47 ABCA1 HRNR SELENOP DIAPH1 TADA2B LONRF3 DEK KMT2C H2AC18 TUBA8 PPP1CA APMAP FHL1 AP1B1 FFAR2 CATSPER1 CTSD PHB2 SERPINB9 PSMA6 ADGRB1 SERPINA3 SYTL4 CRKL UBALD2 PPIA NUCB1 FRK YWHAQ SRI MARCKS PFKP APOC4 CBR1 LRP1 SVEP1 ITGA6 RAB1B ATP5F1D BAZ2A EHD3 ENO3 RALA PARK7 PLCB4 HBZ GSTP1 COQ8B CASP3 SLC2A1 HLA-F POTEF FLNB MYO1C TSNAXIP1 F13B SH3GL3 LAMC1 PLS3 RAC3 VDAC3 KRT71 PCBP2 FBXO33 F13A1 DPP4 ACTB KRT33A LAMTOR2 CTNNA2 CD44 SERPINA4 FBLN1 HBE1 CD58 STX7 HSPA2 RASSF6 ARCN1 GAST GTF2H1 CAVIN2 KRT33B RAB13 PFKL ACTN3 HPSE PLXNA4 PCSK6 WRN SPTBN4 FHOD3 PDLIM1 RALB NPEPPS SAA4 ANO6 DSTN STOM ERP29 COL18A1 PIP SRC RHOG PAICS BROX RAB5B KRT28 ACTN1 SERPINA1 BICD2 KRT20 CFAP299 KRT26 DLST SERPINF2 SAR1A GOLGA7 PRR16 HSPA1L ENO1 AMBP CFL1 ARF4 HLA-A P4HB KRT76 NBEA HSPA4 ACTR3B ACTN2 WDR81 DSP GP1BB EHD1 TRMT9B PDIA3 SEPTIN11 PRKAR1A ARHGEF3 DCXR DTD1 TAGLN KRT40 DIAPH2 GNA12 TLN2 PNPLA8 CEP135 PRDX2 GP1BA GNG5 CAT RPL5 FGB CD63 STXBP2 DUSP8 RAB10 HPRT1 KRT18 RBM44 LGALSL MFGE8 ATP1A1 UGGT1 STIM1 TWF2 FLT4 GFAP SH3BGRL IGSF8 PTPRB ARPC4 APOA5 C4B TTLL9 HPR ANXA4 LPA ROCK2 C22orf31 KATNIP MPIG6B HK1 C7 HRAS LCP2 KLKB1 S100A8 UQCRC1 S100A6 YWHAH HCK TPM2 PTPN1 OIT3 C4BPB ZC3H13 RPN1 RAP2B DPP3 SGPL1 INF2 CCDC171 NAPB GTPBP2 KIF2A EXOC4 HEG1 FN3K RAB14 LRIG1 ITGA2B ATP8A1 GPX1 DOK3 BRCC3 INA TMBIM1 TKT SIGLEC16 CHMP6 TF CYFIP2 MASP2 FGG CFHR3 PRKAR1B RASA1 COL6A2 ARFGEF1 ARHGDIA NUP210L RIMS4 AP2B1 CORO2A COL1A1 ATP1A3 C2CD5 SLC7A5 TUBA3E MACIR F10 UBA5 PTPRC PGK1 KRT8 HSPE1 ARPC5 CGNL1 COL5A1 TTC28 STK17B CALR FYN RHOF MASP1 CYFIP1 CA2 COL4A5 IMPA1 SEPTIN9 GNA13 FBP1 PARVB TEX28 MT-CO2 BLVRB FANCB TPM4 NPR1 PEAR1 PFN1 TPP2 PRUNE1 IQCN ZNF274 BCHE KRT38 TBC1D4 SH3TC2 PPP1R26 MYL1 ATP6V0D1 SPTA1 S100A4 KRT19 CAPZA2 BPIFB1 MAP2K7 KRT83 STX11 KRT25 CD151 DPYSL2 DBNL RAB11A LIMS2 HINT2 ANO8 CAB39 RUNDC3A PSMB2 CCT7 SERPINA5 LRP4 RGS18 ATIC C5 MIA3 TUBB1 TPM1 GNAI1 MAP4K4 APP DAD1 MAD2L1BP NNT GANAB TRIM43B LRP1B RIC8B MYH7 RSU1 DDX3X GAPDHS XPNPEP3 MIF BAZ1A TLN1 ARHGAP1 RP1 POTEJ FCN1 HSPD1 APOD CD5L TUBB3 ADSL KCNMB2 AXDND1 HSP90AA1 PTPRJ RAB2A PPIAL4C MRPS34 GNAZ KRT23 CAVIN3 TUBB2A ATP2A3 TEC KRT17 HSPG2 TJP2 GUCY1A1 WBP2 CFHR2 ARHGAP45 SLC29A1 PSMA2 CCT3 KRAS KIF1B F11 ECM1 SNAP23 TAGLN3 APOF GPI CLCN3 SLC2A14 BTK ILK UNC13D PSMA3 COL7A1 CPPED1 LAMP2 MORC1 PIP4K2A ICAM3 PLG H2BW1 SAA2 APCS KIAA0586 DAAM1 PKM CFHR1 B4GALT5 LRRC58 VTN HABP4 CFAP251 CDC42BPB KRT14 SPRR2A UBE2L3 UBE2V1 CFB RAB7A TRIP11 G6PD GPT2 MLEC TMEM201 YWHAG PON1 APOA4 PNP LTBP3 GANC CFP LYPLA2 PGD LBP TTC8 PRPSAP2 CD9 GCLM CLIC1 UBA7 SEPTIN7 MYLK PPIAL4A RAB3A LOC102724971 ITGB2 GP6 BRPF1 WDR1 FRMPD1 ORM2 FGA LCN2 SLC22A14 GSS GC NAPRT APOM YWHAE APOB KRT35 SERPINC1 CORO2B UBE2V2 RNASEH2C HLA-C KNG1 TUBA1C KIAA0513 NIBAN1 KRT16 MYL6B PRDX6 KRT15 ARRB1 QSOX2 PTCH2 RASA3 ANXA3 KLC3 H2BC26 RAB3D RAB32 EIF4A1 TGFBI RAB8A EIF5A RAB5A EXOC3L4 ALB NME1 MRPL2 TPM3 COMP SHROOM3 SPTB PECAM1 MPO RAP1B SLFN14 SUDS3 RELA DSC1 ACTN4 PTPN6 NHERF1 CD55 TUBA4B STXBP3 PLTP BSG OTOP1 PRKD2 ROCK1 C1orf167 CFTR ITIH3 RAB6B ITGAL MYL12A PRKCQ STEAP3 FYB1 SH3BGRL3 EEF1G COL4A2 RDH11 TUBB DSG1 TMOD3 MAPK8 APOC3 MYL9 NPTN NHLRC2 S100A9 ARHGAP18 COL6A3 ECE1 APOL1 THBS1 LTBP1 CCT8 PPP2R1A COL1A2 ELMO1 GNB1 SMCO1 NME2 HBD ARHGDIB MAOB TXNDC2 IGL CS UGT8 PSMA1 CAP1 GCA STAG1 PALB2 PA2G4 NID1 DNM1L HNRNPM ARPC3 ITGB3 GNAS ABCG4 PF4V1 PSMB1 APOC2 SERPING1 IL12RB2 ANXA2 FAP HSPB1 CLU PRDX4 ACLY NECTIN2 TUBAL3 CNGB1 CD59 CLDN5 UBASH3B ALDOA HP SDCBP TMED10 MDH1 CBR3 PGM2 ANXA7 ATP5F1A TXNRD1 VDAC1 MMRN1 NHERF2 C8B CALM1 EMILIN1 CETP KRT36 C9 C1orf56 ERP44 KRT73 IPO8 C3 RAB3GAP2 MYH10 SERPINB1 TSPAN15 PTPRA PPFIBP2 BASP1 HBA1 ACTR2 RAP1A GMFG RAB1A C8A STOML3 SKAP2 ACTBL2 ANK1 ARRDC1 KCNB1 TAGLN2 TBCB DNM1 SPARCL1 TALDO1 BLK LAMB1 RTCB SLC14A1 SPG11 PABPC3 ITGAM VAPA SERPIND1 ELANE ABI1 IDH2 GNG12 PCBP1 ANGPTL6 SAR1B KRT24 CCDC40 RAN POSTN TGM3 ANXA11 NEBL STAU2 C4BPA ZNF268 ZBTB4 PEBP1 TUBB6 PTPRG CRYBG3 HKDC1 CA1 CD82 HLA-E DARS1 TUBB4B HLA-B PRPS2 NCK2 GNB4 YWHAB FGFBP2 SPN C1QA CLTCL1 APOC1 ABTB3 FCGR2A C1QC ACTR3 TTR NCKAP1L GSN PMVK UQCC3 CKAP5 TUBA1A ATP2A2 CORO1B PRPS1 ABCB1 EEF2 MAPRE2 PYGM PLA2G7 P2RX1 RAB27A CAPN1 MICALL2 GNA11 COL3A1 EMILIN2 RAB12 CEP350 ACTC1 C6 CDC5L RUNX2 SLC4A1 SSC5D ARAP1 KRT3 ITGA5 DNM2 H3-4 CD109 C4A ETF1 ADIPOQ KIAA0930 TAOK1 TNC PTGER2 TLK1 SBNO2 PSMD2 RGS10 COLEC11 NIPAL4 TSHZ3 ENO2 TRPC4AP SLC25A6 MYH14 ACTA2 RHOA HFE KRT31 HERC1 CPN1 UBXN2A ZYX POMT1 CES1 FERMT3 KPNB1 RELN DCD MKLN1 F2 TUBB8 CANX C16orf54 TRIP12 ARPC1B TMEM163 RAB15 UBA1 LDLR SLC7A1 SLIT1 AGGF1 ABI2 EHD4 TIMD4 IGLL5 FGR NUMA1 APOE COG1 GPLD1 CP RPS27A LGALS1 VCAN LMF2 MBL2 GSTO1 EIF5A2 C8G NEURL4 CLCN4 FMN1 ADGRV1 ISOC1 ANPEP WASHC5 PRX ITGB1 RAB44 PROS1 ARF5 GDI2 FLG2 SNAP29 PSMA5 DYNC1H1 H2AC4 HMGB2 CPN2 GNB2 PCDHA10 CFL2 PTPN11 DENND3 RAB6A MKI67 CORO1A APOA1 SLC2A3 ARPC2 LGALS3BP HSPA6 NAPA TUBA4A CFAP184 GNAT1 F9 HSP90AB1 VBP1 PDLIM5 MYH9 MYO1G EIF4H HBB ITIH1 GAPDH PPIB IMMT UBR4 ALDH16A1 GNAQ ITGA2 COPS4 AZIN2 DNAJC12 LDHA H3-5 ZC3H18 PPP1R21 PLSCR1 TRIM33 C1R MTPN RAP1GAP2 SRGAP2 ABI3BP FKBP1A HSPA1A LYZ MTNR1A AGT STK17A TESC LRBA KRT13 CBY2 ARHGAP35 TRIP10 CSRNP2 FCGBP KLHL25 HSP90B1 EP300 C16orf46 COLEC10 PLEK CD81 PPBP TXN TYMP FCN2 DUSP3 POLR1B RAP2A FASN MYL6 CFHR4 NRXN2 DGCR8 LAMA2 SRGN ADAM10 PGM1 CA4 FN1 AHCY MTSS2 WIPF1 CLIC4 MYH11 KRT77 PPIF ZNF770 GRB2 PTGS1 BMP3 SELP MDH2 KPLCE TTN FREM3 C1S HPX DEFA1 PSME1 FLNC ITIH4 APOH VIM STAC CAPZB DNMBP CCS PLP2 EPB41 FLNA C1QB TBCA CNN2 FHOD1 LYN TUBB4A AFF1 GDI1 TMSB4X H4C1 GLIPR2 PDE5A GGT1 EHD2 SEPTIN6 SGO2 DYNLL2 KRT75 APOA2 ATP1A2 YWHAZ FCN3 KRT86 TPI1 RAB27B CCT6B LCAT FBXO40 PKHD1L1 CD36 NSF RGMB ATP6V1A PKLR KRT79 B2M RDX KRT222 ATP2B4 THBS3 KRT6A TSPAN9 CSRP1 PLXNB2 PZP CMPK1 EPHA7 GNB3 TRPC6 ODAD2 VNN1 COPS5 RRAS CORO1C PDCD6IP RAB18 PDCD10 PRKCSH MTCL1 ABCE1 LOC102724197 IDH1 SEPTIN5 KRT4 CCDC57 CDC37 NR0B1 TFRC PPP1R3E PDLIM7 AFM EZR CHMP4A PSMA8 VCL RHEB FBXW10B CXCR4 LDHB KRT72 TBXAS1 PCYOX1 STK26 FBN1 ITIH2 HSPA9 CLTC RPSA PLCG2 F5 BHLHE41 PIGR NDUFA7 JCHAIN FARSA MYCT1 LGALS3 PRDX1 DOCK4 NCKAP1 VPS26B CCT6A AP2M1 APRT CKAP2 CCT2 FLOT2 ZNF598 KRT81 CAMKK2 MSN HMCN1 TSPAN14 ARF1 MOB1A NCAPH2 MPP1 NAPG TC2N KRT34 PPFIA3 LCK IQGAP2 RAB5C KRT6B SLC44A2 HPCA VDAC2 MTHFR KRT6C ALAD VWF SLC25A3 HGFAC PDXP GGCT F11R PI4KA SUMO2 KRT10 TLX3 ACO2 COL6A1 HSPA8 ITCH SLC44A1 CCDC175 KRT5 ATP5F1B CAPNS1 SELPLG MTMR2 LIMS1 THBS2 PITPNB CSK ALOX12 RYR1 CAMP STX4 OLFM4 CKAP4 H2BC1 POTEI WDR44 DZANK1 PCSK9 NAIP CFH YES1 RNH1 GP9 DGKE SCFD1 EGFL7 JUP PPM1A KRT12 POTEE STK38 ATRN VAMP8 H2AC1 CHMP4B LASP1 STIP1 COTL1 ORM1 GPR183 ANXA5 COL2A1 LY6G6F ATP2A1 FAM110D PODXL PRKCB BIN2 SACM1L RAB35 P3H2 THBS4 PF4 PPM1B GNAI2 AP5M1 WASF2 SAA1 ICAM1 LCP1 ERBIN EPB42 KRT32 TECPR2 NPTX2 KRT78 KRT85 KRT2 ZFPM2 FCER1G CD53 SBK2 NEFH IGLL1 FTH1 RBM27 AHSG CCT5 RAC2 CDC42 FABP5 ICAM2 DZIP3 VASP CPNE1 PGK2 ACHE USP19 C1RL VCP RAC1 SFN SELL EEF1A1 PAFAH1B1 FBXO32 HRG LRRC31 C10orf67 A2M CYBA PON3 CTSG KRT7 CAPZA1 FAM151A PFKFB2 CYRIB COL4A1 A1BG STK25 BCAM DOK2 GALK1 RUFY3 DNASE2B G2E3 KALRN PLEKHO2 ACTA1 HSPA5 STAT5A CAP2 MYH3 OR10A5 RAB21 LTF ALDOB CNP PRG4 KRT1 JAM3 OLA1 TGFB1 SERPINA2 PLEC BAX ACP1 KRT9 CENPF TUBA3C FGL1 SLC43A3 RAB8B
